Paper: PMC11873541
Gene lists read by software from the paper's tables and supplementary files (Rummagene). Names were converted to human gene symbols, whatever the organism studied; row order is not kept.

Column: CTI2-14-e70026-s001.pdf-26-Compartment
Genes (50): CCL11, IL17C, KITLG, CXCL6, DNER, AXIN1, CXCL8, MMP10, CCL3, MMP1, FGF21, CCL2, CD5, IL6, IL12B, CCL19, VEGFA, SLAMF1, ADA, CX3CL1, CXCL9, CCL7, IL18, CCL20, CSF1, OSM, CCL28, CD6, CD40, IL7, CCL23, CXCL5, TNF, IL18R1, CD8A, CDCP1, CXCL11, CASP8, HGF, TNFSF10, LTA, SIRT2, CD244, CD274, TNFSF12, CXCL10, TNFSF11, IL10, STAMBP, CST5

Column: CTI2-14-e70026-s001.pdf-27-Unnamed_0
Genes (44): CXCL6, DNER, IL18, CCL28, FGF19, TNFRSF11B, HGF, CCL11, LIF, IL17C, IL10RB, IL7, CCL4, ADA, TNFSF12, CDCP1, CD274, OSM, TNFSF14, CXCL11, AXIN1, CST5, IL33, CCL19, CXCL9, CX3CL1, IL6, CCL7, TNFSF10, CXCL10, CCL2, VEGFA, CXCL8, CXCL1, STAMBP, CSF1, S100A12, TNFRSF9, MMP10, ARTN, IL18R1, MMP1, LIFR, CCL3

Column: CTI2-14-e70026-s001.pdf-28-Unnamed_0
Genes (33): FLT3LG, AXIN1, DNER, IL20RA, CD244, IL10, CD6, CCL20, CXCL1, IL22RA1, CST5, IL18R1, STAMBP, CD274, IL18, HGF, SULT1A1, CD8A, OSM, TNFSF14, SIRT2, TNFRSF9, CASP8, IL1A, IL24, CDCP1, FGF19, EDNRA, IL4, CD40, TGFB1, CCL7, MMP1

Column: CTI2-14-e70026-s001.pdf-29-Unnamed_0
Genes (55): IL5, IL15RA, FGF21, IL13, CXCL9, IL10RA, TNFSF11, CCL25, CCL23, NRTN, IFNG, IL2RB, CCL28, MMP10, S100A12, IL17A, TGFA, IL20, TNFSF10, TNFRSF11B, CCL3, TSLP, CXCL1, CXCL6, ADA, IL10RB, IL12B, SLAMF1, LIF, ARTN, FGF23, CXCL10, CCL2, IL20RA, KITLG, CCL4, VEGFA, LTA, IL7, IL17C, TNFSF12, IL2, CD5, CXCL5, FGF5, CSF1, NGF, LIFR, CCL19, CD40, CXCL11, TNF, CX3CL1, CCL20, GDNF
